Paper: PMC8807385
Gene lists read by software from the paper's tables and supplementary files (Rummagene). Names were converted to human gene symbols, whatever the organism studied; row order is not kept.

Column: 41375_2021_1382_MOESM2_ESM.xlsx-Supplementary_Table_1-Unnamed_12
Caption: defined as ‘lymphoid’. The complete list of unique putative somatic driver variants (n = **1**)  Supplementary Tables
Genes (142): PABPC1, FBXO7, FGFR2, JAK2, TET2, SETD2, STAT3, PDSS2, LUC7L2, ASXL2, IKZF2, KLHL6, PPM1D, CBL, KDM6A, BCL2, GNAS, EP300, KMT2C, TUBB2A, KMT2A, IRF4, GRID2, ITGA1, VAV1, MYC, PHF6, HNRNPCL1, CEBPA, CTSS, PTEN, KIF5B, HERC2, TBC1D32, ABCD2, ITIH5, ASXL1, NLK, CREBBP, BTBD10, ETV6, SETBP1, LOC102724594, TPR, POSTN, CALR, ZRSR2, FLT3, ETNK1, POU2F2, RUNX1, SLC16A7, H1-2, CCND3, IDH2, ATM, GATA2, PTPRA, BCORL1, MPL, PTPN11, CUX1, GPR158, CXXC1, CHL1, CCDC18, EZH2, ITPR2, PLSCR1, CARD11, NF1, CCND2, CROCC, CRTC1, RPL37, ABCA12, SF1, PIM1, CDC50A, VSTM4, ZYG11B, CCR7, STAT5B, SRSF2, IGLL5, SETDB1, JAK3, GABRG3, BCOR, XPO1, EED, RBBP4, SUZ12, KRAS, FNDC3B, KIF3A, MED12, NFE2, FOXO3, DYRK1A, DDX3X, SMC3, AKAP11, LRP5, CWH43, KIT, FRYL, STAG2, NOTCH2, NOTCH1, BRCC3, FBXW7, SF3A1, NRAS, DNMT3A, IDH1, PDS5B, GATA1, PRPF40B, CD79B, CTCF, MST1, SIN3A, TP53, KLHL7, CCND1, ACSL3, CACNA1C, MTFR2, CD70, SLC17A6, VMA21, RPS3A, IKZF3, MYD88, SF3B1, STAG1, JAK1, PSMD10, GNB1, KMT2D, RAD21

Column: 41375_2021_1382_MOESM2_ESM.xlsx-Supplementary_Table_3-Unnamed_6
Caption: defined as ‘lymphoid’. The complete list of unique putative somatic driver variants (n = **1**)  Supplementary Tables
Genes (141): ABCA12, ZRSR2, PTPN11, FLT3, SUZ12, PABPC1, EZH2, FOXO3, CD79B, H1-2, ZYG11B, JAK3, TET2, GABRG3, SIN3A, NOTCH1, TPR, SLC16A7, EP300, GRID2, ASXL1, ITIH5, BCORL1, BCL2, JAK2, KMT2A, SMC3, PHF6, CCND3, DDX3X, ITPR2, KMT2C, SETDB1, VSTM4, PPM1D, KMT2D, MYD88, JAK1, CACNA1C, CWH43, IKZF3, CEBPA, IRF4, BRCC3, PTPRA, AKAP11, POSTN, MED12, RAD21, SETBP1, STAT5B, RBBP4, CDC50A, FGFR2, CCDC18, DYRK1A, PRPF40B, NFE2, CRTC1, PLSCR1, TP53, CD70, CALR, BCOR, GNB1, CROCC, STAG1, GPR158, ETV6, MYC, HNRNPCL1, LRP5, CCR7, NOTCH2, POU2F2, TUBB2A, PSMD10, NF1, FBXW7, CUX1, MPL, GNAS, LUC7L2, CBL, BTBD10, KIT, MTFR2, CARD11, FNDC3B, NLK, ASXL2, XPO1, KRAS, RUNX1, IKZF2, SF3A1, KIF3A, STAT3, SETD2, ETNK1, IDH1, CTCF, HERC2, CCND1, ABCD2, SRSF2, NRAS, VMA21, IDH2, ITGA1, FBXO7, PDS5B, CXXC1, KLHL6, KLHL7, TBC1D32, MST1, SF3B1, GATA1, GATA2, FRYL, ACSL3, STAG2, RPS3A, PTEN, ATM, RPL37, CTSS, CREBBP, DNMT3A, PIM1, EED, KIF5B, KDM6A, PDSS2, SLC17A6, SF1, CHL1, VAV1, CCND2, IGLL5

Column: 41375_2021_1382_MOESM2_ESM.xlsx-Supplementary_Table_8-Unnamed_1; 41375_2021_Article_1382.nxml--Predictor
Caption: defined as ‘lymphoid’. The complete list of unique putative somatic driver variants (n = **1**)  Supplementary Tables
Genes (20): GNB1, JAK2, CBL, TP53, PPM1D, IDH2, ASXL1, SRSF2, GNAS, NF1, DNMT3A, KDM6A, FLT3, BRCC3, STAG2, PRPF40B, CREBBP, SF3B1, TET2, KMT2D
